Gene lists read by software from the paper's tables and supplementary files (Rummagene). Names were converted to human gene symbols, whatever the organism studied; row order is not kept.

Genes (24): ATP23 ATRX CDC45 CHL1 DCLRE1A DDI1 MCM6 MCM7 MRE11 MSH6 NUDT5 OXR1 PAN2 PMS1 RAD1 RAD50 RAD51 RAD54B RFC2 RFC4 RUVBL1 SMC6 TOP1 TRMT11
Column: mbo006163087st3.xlsx-DNA_repair_genes-Unnamed_1
Caption: increasing genome integrity is a common cellular response to gamma radiation among fungi (see **Table S3**)  The whole microarray data generated by this study  Table S3, XLSX file, 2.1 MB

Genes (8): CHEK1 DCLRE1A LIG4 OPA1 PSMA3 RAD1 SPSB3 XPC
Column: mbo006163087st3.xlsx-Radiation_responsive_genes-Unnamed_2
Caption: increasing genome integrity is a common cellular response to gamma radiation among fungi (see **Table S3**)  The whole microarray data generated by this study  Table S3, XLSX file, 2.1 MB

Paper: PMC5137497
